Paper: PMC11170211
Source: Rummagene, which extracts columns of genes from supplementary tables. Genes are given as human symbols even where the study used another organism, and not in the table's order.

Column: main.nxml-Table_1-Class
Genes (23): MMP16, KLK5, FAP, KLK13, KLK2, PRSS3, MMP7, MMP15, SUPT20H, ADAMTS1, CMA1, TMPRSS2, KLK6, MMP9, MMP10, ADAMTS5, MMP2, KLK7, MMP3, KLK3, PLG, MMP14, KLK4
